Paper: PMC8486213 (part 18 of 18)
Gene lists read by software from the paper's tables and supplementary files (Rummagene). Names were converted to human gene symbols, whatever the organism studied; row order is not kept.

Column: CAS-112-4377-s001.xlsx-Supplementary_Table_8-Unnamed_476
Caption: Research [JFCR]. Clinical information of samples analyzed in this study is shown in Table **[Link]**  Supplementary Material  Click here for additional data file
Genes (6): CDC23, EIF3G, MED24, OR9G1, RHOG, UBE2D4

Column: CAS-112-4377-s001.xlsx-Supplementary_Table_8-Unnamed_477
Caption: Research [JFCR]. Clinical information of samples analyzed in this study is shown in Table **[Link]**  Supplementary Material  Click here for additional data file
Genes (6): CTSF, DYNC2LI1, EIF3H, FIG4, OR10K2, OR5AK2

Column: CAS-112-4377-s001.xlsx-Supplementary_Table_8-Unnamed_478
Caption: Research [JFCR]. Clinical information of samples analyzed in this study is shown in Table **[Link]**  Supplementary Material  Click here for additional data file
Genes (6): ASB1, EIF3I, LPGAT1, OR10K1, OR5B2, TNFRSF14

Column: CAS-112-4377-s001.xlsx-Supplementary_Table_8-Unnamed_479
Caption: Research [JFCR]. Clinical information of samples analyzed in this study is shown in Table **[Link]**  Supplementary Material  Click here for additional data file
Genes (6): ASB4, EIF3J, MED12, OR5B12, OR6Y1, RIPK2

Column: CAS-112-4377-s001.xlsx-Supplementary_Table_8-Unnamed_480
Caption: Research [JFCR]. Clinical information of samples analyzed in this study is shown in Table **[Link]**  Supplementary Material  Click here for additional data file
Genes (5): ASB2, B4GALT4, CDC16, OR5AN1, OR6K3

Column: CAS-112-4377-s001.xlsx-Supplementary_Table_8-Unnamed_481
Caption: Research [JFCR]. Clinical information of samples analyzed in this study is shown in Table **[Link]**  Supplementary Material  Click here for additional data file
Genes (5): AP1S2, B4GALT3, OR2L8, OR4D9, PDPK1

Column: CAS-112-4377-s001.xlsx-Supplementary_Table_8-Unnamed_482
Caption: Research [JFCR]. Clinical information of samples analyzed in this study is shown in Table **[Link]**  Supplementary Material  Click here for additional data file
Genes (5): AP1M1, B4GALT2, ERAP1, OR10V1, OR2AK2

Column: CAS-112-4377-s001.xlsx-Supplementary_Table_8-Unnamed_483
Caption: Research [JFCR]. Clinical information of samples analyzed in this study is shown in Table **[Link]**  Supplementary Material  Click here for additional data file
Genes (5): BCL10, GPAA1, OR2L3, OR6X1, PIK3C3

Column: CAS-112-4377-s001.xlsx-Supplementary_Table_8-Unnamed_484
Caption: Research [JFCR]. Clinical information of samples analyzed in this study is shown in Table **[Link]**  Supplementary Material  Click here for additional data file
Genes (5): DPM1, HERC2, OR2M2, OR6M1, PIK3CA

Column: CAS-112-4377-s001.xlsx-Supplementary_Table_8-Unnamed_485
Caption: Research [JFCR]. Clinical information of samples analyzed in this study is shown in Table **[Link]**  Supplementary Material  Click here for additional data file
Genes (5): BTRC, DPM2, OR10G4, OR2T33, PIK3CB

Column: CAS-112-4377-s001.xlsx-Supplementary_Table_8-Unnamed_486
Caption: Research [JFCR]. Clinical information of samples analyzed in this study is shown in Table **[Link]**  Supplementary Material  Click here for additional data file
Genes (5): OR10G7, OR2M7, PIK3CD, PROZ, UBE3B

Column: CAS-112-4377-s001.xlsx-Supplementary_Table_8-Unnamed_487
Caption: Research [JFCR]. Clinical information of samples analyzed in this study is shown in Table **[Link]**  Supplementary Material  Click here for additional data file
Genes (5): KLC4, OR2G6, OR8B3, PIK3R1, SPHK1

Column: CAS-112-4377-s001.xlsx-Supplementary_Table_8-Unnamed_488
Caption: Research [JFCR]. Clinical information of samples analyzed in this study is shown in Table **[Link]**  Supplementary Material  Click here for additional data file
Genes (5): EIF2B4, MAP3K14, OR2A25, OR8A1, PIK3R2

Column: CAS-112-4377-s001.xlsx-Supplementary_Table_8-Unnamed_489
Caption: Research [JFCR]. Clinical information of samples analyzed in this study is shown in Table **[Link]**  Supplementary Material  Click here for additional data file
Genes (5): EIF2B3, OR1L6, OR6C1, PIN1, SOCS3

Column: CAS-112-4377-s001.xlsx-Supplementary_Table_8-Unnamed_490
Caption: Research [JFCR]. Clinical information of samples analyzed in this study is shown in Table **[Link]**  Supplementary Material  Click here for additional data file
Genes (5): EIF2B2, KLHL13, OR4N2, OR5C1, PLCG1

Column: CAS-112-4377-s001.xlsx-Supplementary_Table_8-Unnamed_491
Caption: Research [JFCR]. Clinical information of samples analyzed in this study is shown in Table **[Link]**  Supplementary Material  Click here for additional data file
Genes (5): EIF2B5, OR1K1, OR4K2, PLCG2, UBA3

Column: CAS-112-4377-s001.xlsx-Supplementary_Table_8-Unnamed_492
Caption: Research [JFCR]. Clinical information of samples analyzed in this study is shown in Table **[Link]**  Supplementary Material  Click here for additional data file
Genes (5): ARHGAP4, EIF2S2, NUP54, OR4K13, UBE2M

Column: CAS-112-4377-s001.xlsx-Supplementary_Table_8-Unnamed_493
Caption: Research [JFCR]. Clinical information of samples analyzed in this study is shown in Table **[Link]**  Supplementary Material  Click here for additional data file
Genes (5): LRSAM1, MCFD2, OR2A5, OR4K17, PML

Column: CAS-112-4377-s001.xlsx-Supplementary_Table_8-Unnamed_494
Caption: Research [JFCR]. Clinical information of samples analyzed in this study is shown in Table **[Link]**  Supplementary Material  Click here for additional data file
Genes (5): CD3D, LHB, OR4N5, RPL14, TLR9

Column: CAS-112-4377-s001.xlsx-Supplementary_Table_8-Unnamed_495
Caption: Research [JFCR]. Clinical information of samples analyzed in this study is shown in Table **[Link]**  Supplementary Material  Click here for additional data file
Genes (5): CD3E, LHCGR, OR11G2, SEC11C, TOLLIP

Column: CAS-112-4377-s001.xlsx-Supplementary_Table_8-Unnamed_496
Caption: Research [JFCR]. Clinical information of samples analyzed in this study is shown in Table **[Link]**  Supplementary Material  Click here for additional data file
Genes (5): CCT6A, CD3G, OR2A7, OR5AU1, XAF1

Column: CAS-112-4377-s001.xlsx-Supplementary_Table_8-Unnamed_497
Caption: Research [JFCR]. Clinical information of samples analyzed in this study is shown in Table **[Link]**  Supplementary Material  Click here for additional data file
Genes (5): CD247, CTSA, OR4M2, OR51T1, PIGQ

Column: CAS-112-4377-s001.xlsx-Supplementary_Table_8-Unnamed_498
Caption: Research [JFCR]. Clinical information of samples analyzed in this study is shown in Table **[Link]**  Supplementary Material  Click here for additional data file
Genes (5): CD4, OR4F6, OR51A4, RFT1, UBE2R2

Column: CAS-112-4377-s001.xlsx-Supplementary_Table_8-Unnamed_499
Caption: Research [JFCR]. Clinical information of samples analyzed in this study is shown in Table **[Link]**  Supplementary Material  Click here for additional data file
Genes (5): GCNT3, OR4F15, OR51A2, RNF125, SPSB4

Column: CAS-112-4377-s001.xlsx-Supplementary_Table_8-Unnamed_501
Caption: Research [JFCR]. Clinical information of samples analyzed in this study is shown in Table **[Link]**  Supplementary Material  Click here for additional data file
Genes (5): B3GNT7, CD8A, DET1, OR2T5, OR7G2

Column: CAS-112-4377-s001.xlsx-Supplementary_Table_8-Unnamed_502
Caption: Research [JFCR]. Clinical information of samples analyzed in this study is shown in Table **[Link]**  Supplementary Material  Click here for additional data file
Genes (5): ASB16, OR5K2, OR7G3, PIGM, PPP2CA

Column: CAS-112-4377-s001.xlsx-Supplementary_Table_8-Unnamed_503
Caption: Research [JFCR]. Clinical information of samples analyzed in this study is shown in Table **[Link]**  Supplementary Material  Click here for additional data file
Genes (5): B4GALT6, CD8B, OR2A42, OR7A10, PPP2CB

Column: CAS-112-4377-s001.xlsx-Supplementary_Table_8-Unnamed_504
Caption: Research [JFCR]. Clinical information of samples analyzed in this study is shown in Table **[Link]**  Supplementary Material  Click here for additional data file
Genes (5): B4GALT5, OR2T27, RHOG, SEC61A2, UBE2Q2

Column: CAS-112-4377-s001.xlsx-Supplementary_Table_8-Unnamed_505
Caption: Research [JFCR]. Clinical information of samples analyzed in this study is shown in Table **[Link]**  Supplementary Material  Click here for additional data file
Genes (5): CD19, OR10K2, OR2T35, PPP2R1A, RPL23

Column: CAS-112-4377-s001.xlsx-Supplementary_Table_8-Unnamed_506
Caption: Research [JFCR]. Clinical information of samples analyzed in this study is shown in Table **[Link]**  Supplementary Material  Click here for additional data file
Genes (5): OR10K1, OR4A47, PIGS, RNF220, TRIP12

Column: CAS-112-4377-s001.xlsx-Supplementary_Table_8-Unnamed_507
Caption: Research [JFCR]. Clinical information of samples analyzed in this study is shown in Table **[Link]**  Supplementary Material  Click here for additional data file
Genes (5): MC1R, MUC16, OR6Y1, PPP2R1B, UBE4A

Column: CAS-112-4377-s001.xlsx-Supplementary_Table_8-Unnamed_508
Caption: Research [JFCR]. Clinical information of samples analyzed in this study is shown in Table **[Link]**  Supplementary Material  Click here for additional data file
Genes (5): FBXO44, MC2R, OR6K3, PIGL, UBA6

Column: CAS-112-4377-s001.xlsx-Supplementary_Table_8-Unnamed_509
Caption: Research [JFCR]. Clinical information of samples analyzed in this study is shown in Table **[Link]**  Supplementary Material  Click here for additional data file
Genes (5): KIF3B, MC3R, OR2L8, PIGB, PPP2R5A

Column: CAS-112-4377-s001.xlsx-Supplementary_Table_8-Unnamed_510
Caption: Research [JFCR]. Clinical information of samples analyzed in this study is shown in Table **[Link]**  Supplementary Material  Click here for additional data file
Genes (5): CD28, MC4R, OR2AK2, PMPCB, PPP2R5B

Column: CAS-112-4377-s001.xlsx-Supplementary_Table_8-Unnamed_511
Caption: Research [JFCR]. Clinical information of samples analyzed in this study is shown in Table **[Link]**  Supplementary Material  Click here for additional data file
Genes (5): GRAP2, MC5R, OR2L3, PPP2R5C, SEC24C

Column: CAS-112-4377-s001.xlsx-Supplementary_Table_8-Unnamed_512
Caption: Research [JFCR]. Clinical information of samples analyzed in this study is shown in Table **[Link]**  Supplementary Material  Click here for additional data file
Genes (5): CD80, EIF5B, MCF2, OR2M2, PPP2R5D

Column: CAS-112-4377-s001.xlsx-Supplementary_Table_8-Unnamed_513
Caption: Research [JFCR]. Clinical information of samples analyzed in this study is shown in Table **[Link]**  Supplementary Material  Click here for additional data file
Genes (5): CD86, CXCL9, EDEM1, OR2T33, UBE2W

Column: CAS-112-4377-s001.xlsx-Supplementary_Table_8-Unnamed_514
Caption: Research [JFCR]. Clinical information of samples analyzed in this study is shown in Table **[Link]**  Supplementary Material  Click here for additional data file
Genes (5): CD34, MLEC, MLN, OR2M7, PPP2R5E

Column: CAS-112-4377-s001.xlsx-Supplementary_Table_8-Unnamed_515
Caption: Research [JFCR]. Clinical information of samples analyzed in this study is shown in Table **[Link]**  Supplementary Material  Click here for additional data file
Genes (5): CD36, FBXW7, OR2G6, RGS21, SPCS2

Column: CAS-112-4377-s001.xlsx-Supplementary_Table_8-Unnamed_516
Caption: Research [JFCR]. Clinical information of samples analyzed in this study is shown in Table **[Link]**  Supplementary Material  Click here for additional data file
Genes (5): OR2A25, OR5B3, PSMF1, TOMM20, TRIM36

Column: CAS-112-4377-s001.xlsx-Supplementary_Table_8-Unnamed_517
Caption: Research [JFCR]. Clinical information of samples analyzed in this study is shown in Table **[Link]**  Supplementary Material  Click here for additional data file
Genes (5): KIF23, OR1L6, OR9K2, TOMM70, UBE2Q1

Column: CAS-112-4377-s001.xlsx-Supplementary_Table_8-Unnamed_518
Caption: Research [JFCR]. Clinical information of samples analyzed in this study is shown in Table **[Link]**  Supplementary Material  Click here for additional data file
Genes (5): NPEPPS, OR4Q3, OR5C1, OTUD5, SEC24D

Column: CAS-112-4377-s001.xlsx-Supplementary_Table_8-Unnamed_519
Caption: Research [JFCR]. Clinical information of samples analyzed in this study is shown in Table **[Link]**  Supplementary Material  Click here for additional data file
Genes (5): CD40, GFPT2, OR1K1, OR4M1, PRKACA

Column: CAS-112-4377-s001.xlsx-Supplementary_Table_11-Unnamed_7
Caption: Research [JFCR]. Clinical information of samples analyzed in this study is shown in Table **[Link]**  Supplementary Material  Click here for additional data file
Genes (1270): A2ML1, A4GALT, AARS1, ABCA1, ABCC5, ABCF2, ABL1, ABLIM1, ABTB3, ACAD9, ACAT1, ACAT2, ACP1, ACSL1, ACTG1, ADAMTS1, ADAR, ADH7, ADI1, ADIRF, ADO, ADPGK, ADRB2, ADRM1, AFAP1L2, AFG3L2, AGFG1, AGO2, AGPAT5, AHNAK, AHNAK2, AHSA1, AKAP10, AKAP11, AKAP12, AKAP13, AKR1C3, ALAD, ALDH18A1, ALDH1A1, ALDH1B1, ALDH3A1, ALDH4A1, ALDH9A1, ALS2CL, AMOTL1, AMZ2, ANKIB1, ANKLE2, ANKRD28, ANKRD36, ANKRD50, ANLN, ANXA1, AP1M2, AP2A2, AP3B1, AP3D1, AP3M1, APC, APLF, AQP3, ARAP2, ARCN1, ARHGAP12, ARHGAP23, ARHGAP27, ARHGEF11, ARHGEF12, ARHGEF3, ARHGEF37, ARID4A, ARL6IP5, ARMC1, ASPSCR1, ASXL1, ATAD3B, ATE1, ATF6, ATG16L1, ATM, ATP10D, ATP11A, ATP2B4, ATP6V0A2, ATP8B1, ATR, ATXN1, ATXN1L, ATXN3, ATXN7, AZIN1, B3GNT8, B4GALT1, BACE2, BACH1, BAG3, BAIAP2, BAIAP2L1, BAZ1B, BBS2, BCKDHA, BDP1, BHLHE40, BICD2, BICDL2, BLTP1, BLTP2, BLVRA, BMP2K, BMPR1A, BMS1, BNIP2, BNIP3, BRAT1, BRD2, BRWD1, BSG, BTBD10, C19orf33, C19orf53, C1RL, C1orf174, C21orf91, C3, C6orf132, C6orf89, C9orf78, CALCOCO1, CALML3, CAMSAP2, CANT1, CAPN2, CAPZA2, CARMIL1, CARS2, CASP7, CBLB, CBR1, CCAR2, CCDC137, CCDC186, CCDC50, CCDC6, CCDC90B, CCND1, CCNT2, CCNY, CCT2, CCT3, CCT6A, CD109, CD320, CD44, CD52, CD68, CD82, CDC16, CDC37L1, CDC50A, CDCP1, CDH1, CDH3, CDK5RAP2, CDKAL1, CDKN1A, CELSR2, CEMIP2, CENPC, CENPF, CENPU, CEP104, CEP164, CEP170B, CEP192, CEP57, CERS4, CHCHD10, CHD4, CHMP1A, CHMP2B, CHPT1, CHST3, CINP, CKS2, CLASP1, CLCA2, CLCC1, CLDN1, CLDN4, CLDN7, CLEC2D, CLOCK, CLSTN1, CLTA, CLUH, CMPK1, CNN2, CNOT1, CNP, CNPPD1, CNTNAP3B, CNTROB, COG1, COG4, COG5, COL17A1, COMMD10, COMT, COQ5, CORO2A, COX10, COX6C, CPSF4, CPT1A, CREBBP, CRELD2, CRLF3, CRNN, CRTAP, CRYBG2, CRYBG3, CSK, CSNK1G2, CSNK2B, CSPG4, CSRNP1, CSTF2T, CTBS, CTDSPL2, CTNNAL1, CTNND1, CTNS, CTSC, CTSZ, CUL4A, CUL5, CUX1, CWC27, CWF19L1, CWF19L2, CXADR, CXCL16, CYB5B, CYBC1, CYP2C18, CYTH1, DAB2IP, DAPL1, DAZAP2, DCTN2, DCTN5, DDR1, DDX17, DDX18, DDX23, DDX31, DDX42, DDX52, DEGS2, DEK, DGCR2, DGCR6L, DHCR7, DHRS3, DICER1, DIP2B, DIS3, DLAT, DLG5, DLST, DMAC1, DMAC2, DMKN, DMTF1, DNAJA3, DNAJB12, DNAJC10, DNAJC11, DNAJC7, DNAJC9, DNTTIP2, DOCK5, DPM2, DPP7, DSC2, DSC3, DSG2, DSG3, DSP, DST, DTX2, DUOX1, DUS1L, DVL2, DYNC2I2, EARS2, ECD, ECH1, ECI2, ECPAS, EDEM3, EEA1, EEIG1, EFR3A, EFS, EGFR, EGLN1, EHBP1L1, EHD1, EHF, EHMT1, EIF3B, EIF3G, EIF4A1, EIF4B, EIF5B, ELAC2, ELK4, ELL2, ELP1, EMC10, EMP2, ENTPD6, ENTR1, EOGT, EPHA1, EPHA2, EPHB4, EPHX1, EPHX2, EPN2, EPN3, EPPK1, EPRS1, EPS8L1, EPS8L2, ERAP1, ERBIN, ERP29, ESYT2, ETS2, EVPL, EXOC1, EXOSC10, EXPH5, FAHD1, FAM111A, FAM114A1, FAM120A, FAM120B, FAM220A, FAM43A, FASN, FASTKD4, FAT1, FAT2, FBLN2, FBXO34, FBXO7, FCHO2, FDFT1, FDXR, FECH, FERMT1, FGD4, FGD6, FGFBP1, FGFR3, FKBP15, FKBP5, FLNB, FLYWCH1, FN3KRP, FOXN2, FRMD4B, FRMD6, FRYL, FSCN1, FYCO1, FZD6, GAA, GABBR1, GABRP, GALNT18, GALNT2, GANAB, GANC, GAPDH, GAPVD1, GART, GATAD2A, GATC, GATD3, GBE1, GBP6, GCN1, GEMIN4, GFUS, GIGYF2, GIPC1, GJB2, GJB3, GJB5, GLB1, GLG1, GLO1, GLRX3, GM2A, GNL3, GNPAT, GOLGA2, GOLGA4, GOLGA5, GOLGB1, GOLM1, GOT2, GPBP1L1, GPC1, GPD1L, GPS2, GRAMD1A, GRHL3, GSDMC, GSE1, GSK3B, GSN, GSPT1, GSTP1, GTF2IRD1, GTF3C4, H1-2, H3-3B, H3C1, H3C3, HACL2, HAGH, HAUS6, HEATR1, HECTD1, HERC1, HERC6, HERPUD2, HGS, HINT3, HK1, HK2, HLA-B, HLA-DQA2, HLA-DQB2, HMGCS1, HMGN4, HMGXB3, HOOK1, HPS4, HR, HS6ST1, HSBP1L1, HSD17B12, HSD17B4, HSPA8, HSPA9, HSPD1, HTATIP2, HYAL2, HYOU1, IARS1, IFI16, IFRD1, IFRD2, IGF2R, IL10RB, IL18, IL1RN, ILF3, INAVA, INF2, INPP1, INPPL1, INTS6, INTS8, IPO8, IPPK, IQGAP1, IQSEC1, IRF1, IRF6, IRS2, ITGA2, ITGA3, ITGA6, ITGB4, ITGB6, ITGB8, ITPA, ITPK1, ITPR2, ITPR3, JAGN1, JMJD1C, JUP, KANK1, KANSL1, KAT6A, KCNK6, KCTD20, KDM4C, KDM5B, KDM7A, KDSR, KEAP1, KIAA0040, KIAA0319L, KIAA0930, KIAA1671, KIF1B, KIF1C, KIF20B, KLHL21, KLHL24, KLHL5, KLK10, KMT2A, KMT2C, KPNA3, KPNB1, KRAS, KREMEN1, KRT13, KRT14, KRT19, KRT5, KRT6A, KRT6B, KRT6C, KRT8, KTN1, LAD1, LAMA3, LAMA5, LAMB3, LAMC2, LAMP1, LANCL2, LARP1B, LARP7, LARS1, LASP1, LCLAT1, LDHA, LDLR, LDLRAP1, LGR4, LIMCH1, LIMK2, LLGL2, LMBR1, LMO7, LMTK2, LPCAT1, LPCAT3, LRBA, LRIG1, LRIG3, LRP11, LRP5, LRRC47, LRRC8A, LRRFIP1, LRRK1, LSG1, LSS, LTBP1, LTBR, LTN1, LYPD2, LZTS2, MAF1, MAGEF1, MAK16, MAN1B1, MAN2A1, MANBA, MAP1B, MAP3K1, MAP3K5, MAP3K8, MAP4, MAP4K3, MAP7, MAPKAP1, MAPKBP1, MATN2, MAU2, MBIP, MCC, MCCC2, MCF2L, MCM3AP, MCM5, MCUB, MDN1, MECOM, MED13, MED13L, MED15, MED16, MEF2A, MERTK, MET, METRNL, METTL13, MFAP3, MFGE8, MFN2, MGAT1, MIA2, MIA3, MICA, MICB, MINK1, MKI67, MKNK2, MLH3, MLPH, MMUT, MOB3A, MON2, MOV10, MPDZ, MPHOSPH10, MPP7, MPRIP, MRPL37, MRPL38, MRPL39, MRPL47, MRPL50, MRPS2, MRPS34, MRS2, MSLN, MTHFD1, MTMR2, MTMR3, MTMR4, MTMR6, MTNAP1, MTR, MTREX, MTRF1L, MTRR, MTSS1, MTUS1, MUC20, MUS81, MX1, MXD4, MYCBP2, MYDGF, MYH10, MYO10, MYO18A, MYO1C, MYO5A, MYO5B, MYO9B, NAA38, NAA60, NACC2, NADK, NADSYN1, NANS, NASP, NAT9, NAV2, NAXD, NBAS, NBEAL2, NCAPD2, NCLN, NDRG2, NDST1, NDUFS4, NEDD9, NEK9, NELFB, NET1, NEURL1B, NF1, NFASC, NFKBIA, NGDN, NHERF1, NIBAN2, NIN, NINJ1, NIPSNAP1, NKTR, NLRC5, NLRP1, NMT1, NNT, NOA1, NOC3L, NOL10, NOL11, NOP14, NOP58, NOTCH1, NOTCH3, NPC1, NPLOC4, NR1D2, NRIP1, NSD1, NSMCE1, NT5C2, NTAN1, NUAK2, NUBP2, NUDT5, NUMA1, NUP133, NUP153, NUP188, NUP210, NUP54, NUP88, NUP93, NUP98, NUSAP1, NXF1, OAS3, OGDH, OGFOD3, OGFR, OGFRL1, OMA1, OPA1, ORAI1, OSBPL10, OSTF1, OTOP3, OXLD1, P4HB, PAPLN, PAPSS1, PARD3, PARL, PARP1, PARP10, PARP12, PARP4, PATJ, PAX9, PBRM1, PCDH7, PCGF3, PCM1, PCMT1, PCNX1, PCNX4, PCSK7, PDCD6IP, PDIA3, PDIA4, PDIA6, PDLIM4, PDLIM5, PDXDC1, PDXK, PDZD8, PEMT, PER1, PERP, PFKP, PGD, PGLS, PGM2, PGM3, PHF11, PHF14, PHF2, PHLDA1, PI4K2B, PICALM, PIEZO1, PIGN, PIGQ, PIH1D1, PIP4K2B, PITRM1, PITX1, PJA2, PKP1, PKP3, PLCB3, PLD1, PLEC, PLEKHA7, PLEKHG6, PLEKHM1, PLIN3, PLK2, PLOD1, PLRG1, PLSCR3, PLXNA1, PLXNB1, PLXNB2, PMPCA, PNN, PNO1, PNP, PNPLA2, POGK, POGZ, POLR1D, POLR1E, POLR1G, POLR2A, POLR2B, POLR2L, POLRMT, PPARD, PPFIA1, PPL, PPP1R12A, PPP2R2C, PPP2R5A, PPP3R1, PRELID1, PREP, PREX1, PRKCD, PRKCH, PRODH, PRPF4, PRPF8, PRRC2A, PRRC2B, PRRG4, PSAT1, PSCA, PSD3, PSMB6, PSMC5, PSMD13, PSMD5, PTBP1, PTBP3, PTGFRN, PTK2B, PTPA, PTPN13, PTPN14, PTPN3, PTPRF, PTTG1IP, PUM3, PWP2, PYGB, PYGL, R3HCC1, R3HDM4, RAB11FIP2, RAB20, RAB38, RAB3GAP2, RAB5A, RAB8A, RABEP1, RABGAP1, RABGGTA, RABL6, RALGAPA1, RALGDS, RANBP6, RAP1GAP2, RASA3, RB1CC1, RBM15, RBM33, RBM47, RBSN, RCAN3, RCBTB1, RCN1, REPIN1, RERE, RESF1, REST, RETREG2, REV3L, RFFL, RFNG, RHOBTB3, RHOT2, RIC1, RIF1, RIOK2, RIPK4, RMND5B, RNASE7, RNF111, RNF130, RNF141, RNF169, RNF20, RNF213, RNF216, RNF39, RNF5, RNF6, RNH1, RNPEP, RNPEPL1, ROBO1, ROGDI, RPA1, RPAIN, RPL13, RPN1, RPS16, RPS6KA1, RPS6KA4, RPS6KB2, RREB1, RRM1, RRP1, RRP12, RRP36, RSF1, RSL1D1, RTEL1, RUFY1, SAA1, SACK1B, SACK1D, SACK1F, SACK1G, SACK1H, SACS, SAMD9, SAMM50, SAP18, SART3, SBF1, SBNO2, SCARA3, SCD, SCEL, SCO2, SCRIB, SDAD1, SDC4, SDR39U1, SEC14L1, SEC16A, SEC22C, SEC31A, SECISBP2L, SEMA4B, SEPTIN8, SEPTIN9, SERINC2, SERINC5, SERPINA3, SERPINB13, SERPINB2, SERPINB3, SERPINB5, SETD2, SETX, SF3B3, SFXN1, SGSM2, SGTA, SH2D4A, SH3BP4, SH3GL1, SH3GLB1, SH3PXD2A, SH3RF2, SHB, SHKBP1, SHMT1, SIAE, SIK1, SIPA1L2, SIRAL2, SKIC3, SLBP, SLC12A2, SLC16A9, SLC19A2, SLC24A3, SLC25A10, SLC25A26, SLC25A39, SLC25A46, SLC26A2, SLC2A1, SLC31A1, SLC35F2, SLC37A3, SLC38A1, SLC38A10, SLC39A14, SLC4A2, SLC7A1, SLC7A2, SLC8B1, SLC9D1, SLFN13, SLFN5, SLK, SLMAP, SMAP1, SMARCA4, SMC5, SMCHD1, SMCR8, SMG1, SMG6, SMU1, SMYD2, SNCG, SNW1, SNX19, SNX6, SOAT1, SOCS6, SON, SORL1, SOWAHC, SP100, SP140L, SPDEF, SPECC1, SPECC1L, SPEN, SPG7, SPINK5, SPINT1, SPTAN1, SQSTM1, SRD5A1, SREBF2, SRP14, SRP68, SRPRA, SRRM2, SSR1, SSR3, ST14, STAP2, STIM1, STK17A, STON2, STX5, STX6, STXBP2, SUN1, SUN2, SUPT16H, SUPT5H, SUPT6H, SUSD6, SVIL, SWAP70, SYK, SYNE1, SYNE2, SYNGR2, SYT8, SYTL1, TAB2, TACC2, TACC3, TANC1, TAOK1, TAP2, TAPBP, TAPBPL, TARS1, TASOR, TASOR2, TATDN2, TAX1BP3, TBC1D1, TBC1D2, TBC1D9B, TDG, TDP2, TEAD3, TES, TFCP2L1, TGFBI, TGIF1, THAP4, THUMPD3, TIAM1, TIGAR, TIMM10B, TJP2, TK1, TKT, TLN1, TM9SF3, TMA16, TMBIM1, TMBIM6, TMC6, TMEM129, TMEM140, TMEM185B, TMEM204, TMEM245, TMEM259, TMEM43, TMEM63A, TMEM63B, TMEM9B, TMF1, TMPRSS11A, TMPRSS2, TMPRSS4, TMTC1, TMX1, TNC, TNFAIP8, TNFRSF10B, TNFRSF6B, TNFSF10, TNK2, TNKS, TNKS2, TNPO3, TNRC18, TNS3, TNS4, TOB2, TOLLIP, TOMM40, TOP2B, TOPBP1, TOR1A, TOR1AIP1, TOX4, TPR, TRAK1, TRAP1, TRAPPC10, TRAPPC11, TRAPPC4, TRAPPC8, TRAPPC9, TRIB1, TRIM16, TRIM2, TRIM21, TRIM22, TRIM29, TRIM33, TRIM35, TRIM4, TRIM65, TRIP11, TRIP6, TRMO, TRMT10C, TRMT13, TRPC4AP, TRPM7, TSEN34, TSEN54, TSHZ1, TSKU, TSPO, TSPYL1, TTC21B, TTC3, TTL, TTLL12, TUBB6, TUSC1, TVP23B, TWF2, U2AF2, UACA, UBA2, UBA6, UBAC1, UBAC2, UBALD2, UBAP2, UBE2Z, UBP1, UBQLN1, UBR2, UBR3, UBXN6, UEVLD, UGDH, URB1, USE1, USP15, USP22, USP25, USP36, USP46, USP47, USP53, UVRAG, VAMP8, VARS1, VARS2, VCL, VIRMA, VPS13C, WAPL, WBP1L, WDR18, WDR36, WDR48, WDR5, WDR81, WDR91, WNK1, WRN, WWP2, XAF1, XPC, XPO7, XYLT2, YBX3, YEATS2, YIF1B, YME1L1, YTHDC2, ZBED4, ZBED6, ZBTB35, ZBTB43, ZBTB7C, ZC3H11A, ZC3H13, ZC3H3, ZC3H7B, ZDHHC4, ZDHHC5, ZDHHC6, ZMIZ1, ZNF264, ZNF276, ZNF28, ZNF37A, ZNF407, ZNF436, ZNF440, ZNF462, ZNF598, ZNF655, ZNF672, ZNF750, ZNF83, ZNF91, ZZEF1

Column: CAS-112-4377.nxml--Gene
Caption: to be involved in AEIs not only in lung, breast, and liver cancers22, 23, 2**4**  Frequently identified nonsynonymous allelic expression imbalance (AEI) genesTNCSERPINB5CTNNAL1KIAA0368FAT2TBC1D2AHNAK2HGSMAP3K1SETXSVILSPINK5KANK1TMEM245LRRFIP1FRMD4BCDH3PSMB6PI4K2BPSD3PDCD6IPPTPN13IKBKAPUBP1FAT1PTBP3DSC3GNL3MKI67CCDC137ITGB4
Genes (31): AHNAK2, CCDC137, CDH3, CTNNAL1, DSC3, ECPAS, ELP1, FAT1, FAT2, FRMD4B, GNL3, HGS, ITGB4, KANK1, LRRFIP1, MAP3K1, MKI67, PDCD6IP, PI4K2B, PSD3, PSMB6, PTBP3, PTPN13, SERPINB5, SETX, SPINK5, SVIL, TBC1D2, TMEM245, TNC, UBP1
